Paper: PMC9338292 (part 7 of 7)
Gene lists read by software from the paper's tables and supplementary files (Rummagene). Names were converted to human gene symbols, whatever the organism studied; row order is not kept.

Column: 41467_2022_32098_MOESM8_ESM.xlsx-HEXIM1_Up-Supplementary_Data5_Genes_differentially_expressed_with_HEXIM1_knockdown
Caption: altered 2932 genes in keratinocytes cultured in undifferentiation conditions (fold change ≥2, p < 0.0**5**)  Supplementary Data 5
Genes (1540): A2ML1, A4GALT, ABAT, ABCA12, ABCA2, ABCA3, ABCA7, ABCC2, ABCD1, ABHD12B, ABHD4, ABHD8, ABL2, ABLIM2, ABLIM3, ABTB2, ACER1, ACER2, ACKR2, ACOT11, ACOX1, ACP3, ACP7, ACSL1, ACTBL2, ACVR1C, ACVR2B, ACYP2, ADAMTS14, ADAMTS15, ADAMTS17, ADAMTS9, ADAMTSL4, ADAP1, ADAP2, ADCY6, ADCY9, ADGRE2, ADGRF1, ADGRF4, ADGRG1, ADGRL2, ADIPOR1, ADIRF, AFF1, AGO4, AHNAK2, AIF1L, AK9, AKAP13, AKTIP, ALDH1A3, ALDH3B1, ALDH3B2, ALOX12B, ALOXE3, ALPK3, ALPL, ALS2CL, AMMECR1, AMN, AMN1, AMOTL2, AMPD3, AMZ1, ANK2, ANK3, ANKFN1, ANKRD1, ANKRD2, ANKRD22, ANKRD35, ANKRD37, ANKRD46, ANKRD65, ANO8, ANXA1, ANXA11, ANXA9, AP5Z1, APBA1, APCDD1, APOBEC3B, AQP9, ARAP2, ARC, ARFGEF3, ARHGAP27, ARHGAP28, ARHGAP30, ARHGAP32, ARHGAP40, ARHGAP44, ARHGEF10L, ARHGEF37, ARHGEF4, ARHGEF9, ARID3A, ARL6IP5, ARLN, ARRB1, ARRDC3, ARRDC4, ASAH1, ASB2, ASIC3, ASPRV1, ASS1, ASTL, ASTN1, ATAD3C, ATF3, ATF7IP, ATG14, ATG9B, ATL2, ATOSA, ATOSB, ATP10B, ATP12A, ATP2B4, ATP2C2, ATP6AP1, ATP6V0A1, ATP6V0E1, ATP6V1B2, ATP6V1C2, ATP6V1G1, ATP9A, ATXN1, AVIL, AZGP1, B3GNT3, B3GNT8, B4GALNT3, B4GALT4, BAMBI, BARX2, BATF2, BBOX1, BCAS3, BCL6, BEAN1, BEND7, BFSP1, BHLHE40, BICDL2, BID, BKGD, BLACAT1, BLNK, BMF, BMP6, BNIP3L, BNIPL, BPIFC, BRWD1, BSPRY, BTBD9, BTC, BTG1, BTG2, BTN2A2, C11orf91, C15orf62, C1QTNF6, C1orf116, C1orf198, C1orf210, C1orf226, C1orf74, C2CD4C, C2orf15, C3, C3orf52, C5orf46, C6orf120, C6orf132, C6orf15, CA11, CAB39L, CACFD1, CACNG4, CALB2, CALCOCO1, CALHM5, CALML5, CAMK1D, CAMK2N1, CAMSAP3, CAPN14, CAPN8, CAPS, CARD14, CARD18, CASKIN1, CASTOR1, CASZ1, CATSPERG, CBARP, CBX6, CBX7, CCDC146, CCDC149, CCDC159, CCDC186, CCDC69, CCDC80, CCDC9B, CCL20, CCL5, CCNA1, CCND1, CD24, CD55, CDC14A, CDC42BPG, CDC50B, CDH16, CDK5R1, CDKL5, CDKN1A, CDKN1B, CDKN1C, CDKN2B, CDS1, CDSN, CEACAM1, CEACAM19, CEACAM6, CEBPA, CEBPD, CERCAM, CERS3, CERT1, CFLAR, CGN, CHAC1, CHD2, CHD7, CHIC2, CHMP4C, CHP2, CHRNB1, CIART, CITED2, CKB, CLCF1, CLCN3, CLCN5, CLDN1, CLDN16, CLDN17, CLDN23, CLDN3, CLDN4, CLDN7, CLEC11A, CLIC3, CLIC4, CLIP1, CLIP4, CLN3, CLN8, CLSTN2, CLSTN3, CLTRN, CMKLR2, CMTR2, CMYA5, CNFN, CNGA1, CNTN3, COBL, COL1A1, COL22A1, CORO6, COX7A1, COXFA4L3, CPE, CPEB2, CPEB4, CPTP, CPXM2, CRABP2, CRACDL, CRB3, CRCT1, CREBRF, CREG1, CRISPLD2, CRNN, CROT, CRY2, CRYAB, CRYBG2, CRYM, CSF2RB, CSGALNACT1, CSRNP1, CST6, CSTA, CSTB, CTIF, CTNNBIP1, CTNS, CTSA, CTSD, CTSV, CTXN1, CWH43, CXADR, CXCL16, CXCL8, CXXC5, CYB561D1, CYB5R1, CYB5R2, CYP1A1, CYP1B1, CYP3A5, CYP4B1, CYP4F22, CYP4F3, CYRIA, CYSRT1, DAPK1, DAPK2, DAPP1, DBNDD1, DBP, DCDC2, DCP2, DCUN1D3, DDIT3, DDX3Y, DEFB1, DEGS2, DENND1B, DENND2C, DENND3, DEPP1, DGAT2, DHDH, DHRS1, DHRS11, DHRS12, DHRS3, DHRS9, DISP1, DIXDC1, DLX3, DLX5, DMKN, DMXL1, DNAH1, DNAH5, DNAJB1, DNAJC27, DNAJC6, DNASE1, DNASE1L2, DOCK3, DOK4, DOK7, DOP1B, DPP4, DSC1, DSC2, DSCAM, DSG1, DSG3, DSG4, DSP, DUOX2, DUOXA1, DUSP1, DUSP10, DUSP16, DUSP2, DUSP22, DUSP8, DYNLT3, DYRK1B, E2F2, ECM1, EEF1A2, EEIG1, EFNA1, EFNA3, EFR3B, EGR3, EIF4E3, ELF3, ELF5, ELMOD1, ELOVL4, ELOVL7, EME2, EML1, EMP1, ENC1, ENDOD1, ENDOU, ENDOV, ENPP1, ENPP4, ENPP5, ENTPD2, ENTPD7, ENTREP1, EPB41L3, EPB41L4A, EPB41L4B, EPG5, EPHA4, EPHB2, EPHB3, EPHX3, EPHX4, EPPK1, EPS8L1, EPS8L2, ERBB3, ERG, ERP27, ERV3-1, ESRP2, ESYT3, ETHE1, EVPL, EXD3, EXOC6, EZH1, EZR, FA2H, FADS3, FAM131A, FAM135A, FAM151B, FAM219B, FAM222B, FAM25A, FAM43A, FAM78A, FANK1, FAXDC2, FBP1, FBXL16, FBXL20, FBXO10, FBXO3, FBXO32, FBXO36, FBXO6, FBXW10B, FCHO2, FCHSD1, FERMT2, FGD2, FGD3, FGF11, FHIP1A, FICD, FIG4, FILIP1L, FKBP1B, FLG, FLG2, FLVCR2, FN3K, FNBP1, FNBP1L, FNDC11, FNDC4, FNIP1, FNIP2, FOXO3, FOXO4, FOXP3, FRK, FRMPD1, FRY, FSCN2, FTH1, FTL, FURIN, FUT2, FUT3, FXYD3, FZD7, GAB1, GAB2, GABARAP, GABARAPL1, GABRE, GAD1, GADD45A, GADD45B, GADD45G, GAL, GALK1, GALNT5, GAN, GAREM1, GAS7, GAST, GBA1, GBA2, GBP6, GCC2, GCH1, GCHFR, GCNT2, GCNT3, GCNT4, GDA, GDPD1, GDPD3, GFOD2, GGA1, GGT1, GGT6, GIPR, GJA5, GJB4, GLI2, GLIPR2, GLRB, GLRX, GLTP, GNRHR, GOLGA7, GOLT1A, GPAT3, GPD1L, GPNMB, GPR137B, GPR157, GPRC5A, GPRIN2, GPSM1, GRAMD1C, GRAMD2A, GRB7, GRHL1, GRHL3, GRIN1, GSDMA, GSE1, GSN, GSTT1, GUCY1A1, GUCY1B1, GXYLT1, H1-2, H2AC25, H2AC6, H2AC8, H2AJ, H2BC12, H2BC21, H2BC4, H2BC5, H2BC8, H3C4, H3C6, H4C8, HABP4, HAL, HAP1, HBP1, HCAR2, HCAR3, HDAC5, HDAC9, HDIP1, HEBP2, HECA, HECTD4, HES2, HES4, HES5, HID1, HIPK3, HM13, HMGA2, HMOX1, HOOK1, HOPX, HOXC13, HPGD, HR, HS3ST1, HS3ST6, HSBP1L1, HSD17B1, HSD17B14, HSD3B7, HSPB1, HSPB8, HTR1D, HYAL1, HYCC2, ICA1, ICAM1, ICAM2, ID1, ID2, ID4, IDS, IER2, IER5, IFITM10, IGF2BP3, IGFBP3, IGFL1, IGFL2, IGFL3, IGIP, IGSF11, IGSF9B, IL17RC, IL17RE, IL18, IL1R1, IL1RN, IL32, IL33R, IL34, IL36G, IL36RN, IL38, IL6R, ILDR1, INSIG1, INSR, INTU, IQANK1, IQSEC2, IRAG1, IRAK2, IRF5, IRF6, IRX3, ISG20, ITGB7, ITGB8, ITPKC, IVL, JAZF1, JHY, JMY, JUNB, JUP, KALRN, KANK1, KAT2B, KAT6B, KCNC3, KCNG1, KCNJ11, KCNK15, KCNN4, KCTD11, KCTD21, KDM3A, KDM4B, KDM5B, KDM6B, KDM7A, KIAA0513, KIAA1958, KIF13B, KIF1C, KIF26A, KLF11, KLF4, KLHDC8B, KLHL24, KLHL31, KLK10, KLK11, KLK12, KLK13, KLK5, KLK6, KLK7, KLK8, KLK9, KMT5B, KMT5C, KPNA5, KPNA7, KPRP, KRT1, KRT13, KRT15, KRT16, KRT17, KRT19, KRT23, KRT24, KRT3, KRT31, KRT34, KRT4, KRT6A, KRT6B, KRT6C, KRT7, KRT72, KRT77, KRT78, KRT79, KRT80, KRT81, KRT9, KRTAP2-3, KRTDAP, KYNU, LAMA2, LAT2, LATS2, LAYN, LBX2, LCE1A, LCE1B, LCE1C, LCE1D, LCE1F, LCE2A, LCE2B, LCE2C, LCE2D, LCE3C, LCE3D, LCE3E, LCE6A, LCN2, LDAF1, LEMD1, LENG9, LEPR, LEPROT, LGALS3, LGALSL, LGI2, LIF, LIG4, LIMCH1, LIMK2, LINGO2, LIPH, LIPK, LIPM, LLGL2, LMBR1L, LMBRD1, LMF1, LMNTD2, LMO7, LMX1B, LNX1, LRAT, LRATD1, LRATD2, LRRC24, LRRC26, LRRC37A3, LRRC4, LRRC56, LRRC8B, LRRN1, LTBP3, LURAP1L, LY6D, LY6G6C, LYNX1, LYPD3, LYPD5, LYRM1, LYST, LZTS3, MAB21L4, MACC1, MACROD1, MACROD2, MAFB, MAGI1, MAL, MAL2, MALL, MAML3, MANSC1, MAP1LC3A, MAP2, MAP3K10, MAP3K13, MAP3K8, MAP3K9, MAP6D1, MAP7, MAPK10, MAPRE2, MARCHF2, MARCHF3, MARCHF7, MARCKSL1, MAST1, MAST4, MATCAP2, MC1R, MCOLN1, MEGF6, MEOX1, METRNL, MFAP3L, MFSD6, MGAM, MGAT3, MGAT4A, MIEF2, MIF4GD, MINAR1, MINDY1, MINDY2, MISP3, MITF, MKNK2, MKRN2OS, MLIP, MLPH, MME, MMP10, MMP15, MNMIP1, MORN3, MPRIP, MPZL3, MROH6, MSX2, MTHFR, MTSS1, MUC1, MUC15, MUC16, MUC20, MUC3A, MVP, MXD1, MYCN, MYEOV, MYH14, MYL9, MYO3B, MYO5B, MYO5C, MYORG, MYRFL, MYZAP, NAAA, NAALADL2, NAGK, NANOS1, NAP1L5, NAPB, NATD1, NBEAL2, NCALD, NCCRP1, NCF2, NCF4, NCOA2, NCOA3, NDRG2, NDRG4, NEB, NEBL, NECTIN2, NECTIN4, NEIL1, NES, NEURL1, NFATC2, NFKB2, NFKBIZ, NGEF, NIBAN2, NIPA1, NIPAL2, NKPD1, NLRP10, NLRX1, NMNAT2, NOCT, NOD2, NOL3, NOTCH3, NOX5, NOXA1, NOXO1, NPAS1, NPAS2, NPDC1, NPEPPS, NPFFR1, NRARP, NRXN3, NTN4, NWD2, OCLN, OLFM2, OSBP2, OSBPL1A, OSCP1, OSGIN1, OTUB2, OVCH2, OVOL1, OXTR, P2RY6, P3H4, P4HTM, PADI1, PADI2, PAFAH2, PAIP2B, PALD1, PAM, PAQR5, PAQR7, PARD3B, PARD6A, PARD6B, PARM1, PATJ, PBXIP1, PCDH1, PCDH9, PCDHGA10, PCDHGB4, PCDHGB5, PCDHGB6, PCDHGB7, PCSK1N, PDGFB, PDGFD, PDK2, PDZK1IP1, PEDS1, PERP, PEX11A, PGBD5, PGCKA1, PGLYRP3, PGLYRP4, PGPEP1, PHLDA3, PHLPP2, PHYHIP, PI3, PIERCE2, PIK3C2B, PIK3IP1, PIK3R3, PIM1, PINK1, PIP5KL1, PITX1, PKD1L2, PKIB, PKN1, PLA2G2F, PLA2G4C, PLA2G4D, PLA2G4E, PLA2G4F, PLA2G7, PLAAT2, PLAAT3, PLAG1, PLAUR, PLBD1, PLCB4, PLCD1, PLCXD2, PLD1, PLD5, PLEKHA6, PLEKHA7, PLEKHA8, PLEKHG1, PLEKHG6, PLEKHM1, PLEKHM3, PLEKHN1, PLPP2, PLPP3, PLPP6, PLPPR2, PLXDC2, PMAIP1, PMEL, PNPLA1, PODNL1, PODXL, POF1B, POLD4, POMT1, POU2F3, PPARD, PPFIBP2, PPL, PPM1D, PPM1H, PPM1L, PPP1R15A, PPP1R1C, PPP1R3B, PPP2R2B, PPP2R2C, PRDM1, PRKN, PROM2, PROS1, PRR15, PRR15L, PRR36, PRRG2, PRRG4, PRRT3, PRRX2, PRSS22, PRSS27, PRSS8, PSAPL1, PSCA, PSEN1, PSG2, PSG4, PSG5, PSG6, PTCHD4, PTGES, PTK6, PTPRJ, PTPRM, PTPRR, PWWP2B, PWWP3B, QPCT, QPRT, QRICH2, RAB11A, RAB11FIP1, RAB15, RAB17, RAB24, RAB25, RAB26, RAB3IP, RAB40C, RAB5B, RAB6B, RAB9A, RAD23B, RAD54L2, RAET1E, RAET1G, RAET1L, RALGAPA1, RALGAPA2, RALGPS1, RALGPS2, RAP1GAP, RAPGEF2, RAPGEF5, RAPGEFL1, RARRES1, RASA1, RASA2, RASAL1, RASAL2, RASD1, RASEF, RASGEF1B, RASSF5, RBBP8NL, RBP7, RDH12, REEP1, REEP6, RENBP, RESF1, RGMA, RGS17, RGS2, RHCG, RHOD, RHOF, RHOV, RHPN1, RHPN2, RIT1, RLIG1, RNASE7, RNASEL, RND3, RNF103, RNF11, RNF128, RNF207, RNF208, RNF217, RNF222, RNF223, RNF224, RNF225, RNF227, RNF24, RNF38, RNF39, RORA, RPS27L, RPTN, RRAD, RRAGD, RSAD2, RTKN2, RUBCN, RUNDC3A, RYR1, S100A12, S100A4, S100A7, S100A8, S100A9, S100P, SAA2, SACK1E, SALL4, SAMD10, SAMD9, SAMTOR, SASH1, SAT1, SAXO4, SBF1, SBSN, SCD5, SCEL, SCNN1A, SCNN1B, SCNN1D, SCNN1G, SDR9C7, SEC14L1, SEC14L2, SECISBP2, SECISBP2L, SEMA5B, SEMA7A, SEPTIN3, SERPINA3, SERPINB1, SERPINB10, SERPINB12, SERPINB13, SERPINB2, SERPINB3, SERPINB5, SERPINB7, SERPINB9, SESN1, SESN2, SESTD1, SETD7, SFXN3, SGPP2, SGSM1, SH3BGRL2, SH3KBP1, SH3TC2, SHANK1, SHANK2, SHC2, SHF, SHISA4, SHROOM4, SIDT2, SIPA1L2, SIRT7, SKAP2, SKIL, SLAMF7, SLC12A6, SLC15A1, SLC15A2, SLC16A13, SLC16A14, SLC17A5, SLC19A3, SLC20A2, SLC22A23, SLC25A23, SLC25A42, SLC25A45, SLC27A2, SLC28A3, SLC29A3, SLC2A10, SLC2A12, SLC30A1, SLC30A2, SLC35A1, SLC35D2, SLC35F4, SLC37A2, SLC38A7, SLC38A9, SLC39A2, SLC41A2, SLC44A5, SLC49A3, SLC4A5, SLC50A1, SLC52A1, SLC5A1, SLC66A1, SLC67A1, SLC67A2, SLC6A14, SLC7A4, SLC9A7, SLC9A9, SLPI, SLURP1, SMIM14, SMIM22, SMIM5, SMPD1, SMPD3, SMPDL3B, SMURF1, SNCG, SNED1, SNRK, SNX25, SOCS6, SOD3, SORBS2, SORCS2, SORT1, SOWAHB, SOX9, SP6, SPATA18, SPATA2L, SPATA31G1, SPDYA, SPINK5, SPINK6, SPINK7, SPINT1, SPNS2, SPOCD1, SPOCK1, SPRR1A, SPRR1B, SPRR2A, SPRR2B, SPRR2D, SPRR2E, SPRR2F, SPRR2G, SPRR3, SPRR4, SPSB1, SPTAN1, SPTBN2, SPTBN5, SPTLC3, SPTSSB, SQSTM1, SRMS, SRPX2, SRRM3, SSBP2, SSH3, ST6GALNAC2, STARD10, STEAP4, STK40, STN1, STOX2, STRADB, STRN, STX11, STX12, STX19, STX3, STXBP6, SUCO, SULT2B1, SUSD1, SVIL, SYNE4, SYNGR1, SYNGR2, SYNJ1, SYNJ2BP, SYNRG, SYT17, SYT8, SYTL2, SYTL4, SYTL5, TAC1, TACSTD2, TADA2B, TAGLN, TAS1R3, TBL1XR1, TCHH, TCHHL1, TCN1, TCN2, TCP11L2, TCTA, TDRD9, TEC, TECPR1, TECTA, TESMIN, TET2, TET3, TGFA, TGFBR3L, TGM1, THEMIS2, TIAM1, TIAM2, TIGD6, TIGD7, TIMP2, TINCR, TIPE3, TJP3, TLCD1, TLCD2, TLE3, TLR5, TLR6, TM7SF2, TMBIM1, TMC4, TMC5, TMC6, TMC7, TMCC1, TMEM117, TMEM120A, TMEM125, TMEM132A, TMEM134, TMEM139, TMEM170B, TMEM184A, TMEM217, TMEM238, TMEM253, TMEM254, TMEM265, TMEM38A, TMEM40, TMEM41A, TMEM45A, TMEM45B, TMEM47, TMEM53, TMEM62, TMEM63A, TMEM79, TMEM80, TMEM86A, TMPRSS11E, TMPRSS11F, TMPRSS13, TMPRSS4, TMTC1, TNFAIP2, TNFRSF10C, TNFRSF10D, TNIP1, TNNT2, TOM1, TOP6BL, TOR2A, TP53I3, TP53INP1, TP53INP2, TPD52L1, TPM1, TPPP, TPRG1, TRABD2B, TRAFD1, TRAK2, TRIM16, TRIM17, TRIM2, TRIM63, TRPM4, TRPV1, TRPV3, TSC22D2, TSPAN1, TSPAN10, TSPAN12, TSPAN15, TSTD1, TTC39A, TTC9, TTYH1, TUBB2A, TXK, TXNIP, UBAP1, UBE2H, UBE2J1, UBL3, UBN2, UBR4, ULBP1, ULK1, ULK3, UNC13D, UNC5B, UPK1B, UPK2, UPK3B, USP2, USP47, USP53, USP54, USP6NL, VAMP2, VASN, VAV1, VGF, VGLL1, VGLL3, VILL, VIPR1, VLDLR, VNN1, VPS13B, VPS4B, VPS50, VPS9D1, VSIG10, VSIG10L, VSIR, VWA5A, VWF, WBP1L, WFDC12, WFDC5, WIPI1, WNK2, WNT4, WSB1, WWC1, XG, XK, XKR8, XKRX, YOD1, YPEL2, YPEL3, YPEL4, YPEL5, ZBTB34, ZBTB43, ZBTB46, ZBTB5, ZBTB7B, ZC3H6, ZDHHC11B, ZDHHC21, ZFHX2, ZFP3, ZFP36, ZFYVE26, ZMAT3, ZMYND15, ZNF138, ZNF185, ZNF251, ZNF254, ZNF267, ZNF274, ZNF365, ZNF396, ZNF416, ZNF426, ZNF429, ZNF430, ZNF431, ZNF432, ZNF433, ZNF439, ZNF460, ZNF467, ZNF471, ZNF493, ZNF517, ZNF524, ZNF571, ZNF577, ZNF605, ZNF626, ZNF675, ZNF681, ZNF69, ZNF750, ZNF763, ZNF799, ZNF823, ZNF83, ZNF836, ZNF841, ZNF844, ZNF91, ZSCAN16, ZSCAN31, ZSCAN4, ZSWIM4, ZSWIM8

Column: 41467_2022_32098_MOESM8_ESM.xlsx-HEXIM1_Down-Supplementary_Data5_Genes_differentially_expressed_with_HEXIM1_knockdown
Caption: altered 2932 genes in keratinocytes cultured in undifferentiation conditions (fold change ≥2, p < 0.0**5**)  Supplementary Data 5
Genes (1238): AADAT, AASS, ABCC4, ABHD10, ACD, ACOT4, ACSL4, ACSS1, ADAMTS12, ADAMTS4, ADAMTSL1, ADCY3, ADD2, ADH5, ADISSP, ADM5, ADORA2B, ADPGK, ADSL, AEBP1, AFG2A, AJAP1, AKAP1, AKAP7, AKR1B1, AKR7A2, ALDH18A1, ALDH1B1, ALDH1L2, ALDH2, ALDH3A1, ALDH4A1, ALDH7A1, ALG10, AMIGO2, ANKDD1A, ANKLE1, ANKRD33B, ANKRD45, ANLN, ANPEP, ANTXR1, ANTXR2, ANXA5, ANXA6, AOX1, AP3S1, APH1A, APLN, APOBEC3G, APOL1, ARHGAP11A, ARHGAP11B, ARHGAP25, ARHGDIB, ARHGEF19, ARHGEF25, ARHGEF39, ARL13B, ARL6IP6, ARL9, ARSJ, ASF1B, ASPM, ATAD2, ATAD5, ATP8B2, AUNIP, AURKA, AURKB, AUTS2, AXL, AZIN2, B3GALNT1, B4GALT6, BAG2, BARD1, BBS5, BCAT1, BCL2L12, BIRC5, BIVM, BLM, BLMH, BLOC1S1, BLVRA, BMP4, BOC, BOP1, BORA, BPNT2, BRCA1, BRCA2, BRCC3, BRI3BP, BRIP1, BRMS1L, BST1, BUB1, BUB1B, BUD13, BZW2, C14orf93, C18orf54, C1QBP, C1R, C1S, C21orf58, C3orf18, C4orf46, C5orf34, C8orf88, CA12, CACYBP, CAD, CALR, CAMKK1, CAND2, CAV1, CAVIN2, CBR3, CBX2, CBX5, CC2D2A, CCBE1, CCDC138, CCDC15, CCDC150, CCDC152, CCDC18, CCDC34, CCDC59, CCDC77, CCDC8, CCDC88A, CCNA2, CCNB1, CCNB2, CCND2, CCNE2, CCNF, CCP110, CD1D, CD274, CD320, CD74, CDC123, CDC20, CDC25A, CDC25B, CDC25C, CDC45, CDC6, CDC7, CDCA2, CDCA3, CDCA5, CDCA7, CDCA7L, CDCA8, CDH24, CDHR1, CDK1, CDK16, CDK18, CDK4, CDKN2A, CDKN3, CDT1, CEMIP, CENPA, CENPE, CENPF, CENPH, CENPI, CENPK, CENPL, CENPM, CENPN, CENPO, CENPP, CENPQ, CENPS, CENPU, CENPV, CENPW, CEP128, CEP15, CEP152, CEP250, CEP55, CEP78, CEP83, CETN2, CETN3, CFAP251, CFH, CGAS, CHAF1A, CHAF1B, CHCHD4, CHEK1, CHPT1, CHRNA5, CHST10, CHSY3, CHTF18, CIBAR1, CIP2A, CIT, CKAP2, CKAP2L, CKAP4, CKLF, CKS1B, CKS2, CLCA2, CLDN11, CLMP, CLSPN, CLXN, CMBL, CMPK2, CMSS1, CNDP2, CNTLN, CNTNAP1, CNTNAP2, CNTRL, COL12A1, COL18A1, COL3A1, COL4A2, COL4A6, COL7A1, COL8A1, COL8A2, COMMD4, COTL1, CPAP, CPS1, CPSF4, CPVL, CRACR2A, CRTAP, CRYBG1, CSF3, CSKMT, CSPG4, CTNNAL1, CTSK, CTU2, CXCL14, CYB5B, CYBRD1, CYCS, CYGB, CYP27B1, CYP4V2, CYYR1, DAB2, DAP, DARS2, DAW1, DBF4, DBF4B, DCLRE1B, DDIAS, DDIT4L, DDX11, DDX39A, DEF6, DEK, DENND2A, DENND2B, DEPDC1, DEPDC1B, DEPDC7, DERL3, DGKA, DGLUCY, DHFR, DHFR2, DHODH, DHTKD1, DIAPH1, DIAPH3, DIPK2A, DIS3L, DKK1, DKK3, DLC1, DLGAP5, DLK2, DLL1, DLX1, DMC1, DNA2, DNAJC10, DNAJC9, DNMT1, DOCK10, DOCK11, DOCK2, DOCK4, DOK1, DONSON, DPF1, DPY19L1, DPYD, DPYSL2, DPYSL3, DROSHA, DSCC1, DSN1, DTL, DTNB, DTX3L, DTYMK, DUS3L, DUS4L-BCAP29, DUT, DYNC2I2, DYNLL2, DYRK3, DZIP1L, E2F1, E2F4, E2F7, E2F8, EDARADD, EDNRA, EEF1AKMT2, EEF2K, EFEMP1, EFHD2, EID2B, EIF2AK1, EIF2AK4, EIF2D, EIF5A2, ELAVL2, ELOVL2, ELOVL6, EME1, EMP3, ENKD1, EOMES, EPN1, EPN3, EPSTI1, ERAP1, ERCC2, ERCC6L, ERI1, ERLIN1, ERVMER34-1, ESCO2, ESD, ESPL1, ETS1, ETV1, ETV5, EVI2B, EXO1, EXOSC2, EXOSC5, EXOSC8, EXOSC9, EXT1, EXT2, F2R, FADS1, FADS2, FAM111B, FAM120C, FAM161A, FAM167A, FAM216A, FAM229B, FANCA, FANCB, FANCC, FANCD2, FANCE, FANCG, FANCI, FANCL, FANCM, FAR2, FAXC, FBL, FBLN1, FBN1, FBN2, FBXO17, FBXO27, FBXO5, FEN1, FEZ1, FGF5, FGFBP1, FGFR1, FGFR2, FGFR3, FGFR4, FHL1, FHOD3, FIRRM, FKBP11, FKBP4, FKBP5, FLT3LG, FLVCR1, FOXA2, FOXD1, FOXE1, FOXM1, FOXP1, FOXRED1, FRMD4A, FSCN1, FST, FUT4, FUT8, FZD2, G0S2, G3BP1, G6PD, GAL3ST4, GALM, GALNT18, GAPDH, GAS6, GCLM, GEMIN5, GEN1, GGH, GINS1, GINS2, GINS3, GINS4, GIT1, GJC1, GLDC, GLUL, GMDS, GMNN, GMPS, GNG11, GNG2, GOLIM4, GPN3, GPR176, GPR3, GPR63, GPSM2, GPX8, GRB14, GRIA1, GSDMD, GSR, GSTCD, GTF2H3, GTSE1, GUF1, H2AX, H2AZ1, H2AZ2, HASPIN, HAUS1, HAUS4, HAUS6, HAUS7, HAUS8, HDGFL2, HDHD5, HEATR1, HELLS, HERC5, HERC6, HEXA, HEXIM1, HHIP, HIRIP3, HJURP, HMGB1, HMGB2, HMGB3, HMGN2, HMMR, HMOX2, HMSD, HNRNPA1, HNRNPA2B1, HNRNPD, HNRNPH3, HNRNPM, HOXA9, HOXC5, HPDL, HPRT1, HROB, HS3ST2, HSP90AA1, HSP90B1, HSPA2, HSPA5, HSPD1, HSPE1, HTR7, HTRA1, HYLS1, HYOU1, ICMT, IFI16, IFI35, IFI44, IFI44L, IFIT1, IFIT3, IFITM1, IFITM2, IFITM3, IFNK, IFT38, IGFBP2, IGFBP5, IGFBP6, IGFBP7, IGFLR1, IKBIP, IL12RB2, IL15RA, IL31RA, IL33, IL7R, IMPDH1, INCENP, INSYN2B, IPO4, IQGAP3, IRS1, ISL1, ISM1, ISOC1, ISOC2, ISY1, ITGA1, ITGA4, ITGA6, ITPRIPL1, JAG2, JAM3, JDP2, JPH1, KARS1, KAT2A, KBTBD6, KCND1, KCNQ5, KCTD15, KHK, KHSRP, KIF11, KIF14, KIF15, KIF18A, KIF18B, KIF20A, KIF20B, KIF22, KIF23, KIF24, KIF2C, KIF4A, KIF4B, KIF7, KIRREL1, KITLG, KLF12, KNL1, KNTC1, KPNA2, LAMB1, LAMC2, LAMP3, LARGE2, LCK, LCP1, LDHB, LFNG, LGALS9B, LGALS9C, LIG1, LIMD2, LIX1L, LMAN1, LMNB1, LMNB2, LNP1, LOXL2, LOXL3, LPAR3, LPCAT3, LPGAT1, LPIN1, LPXN, LRIG1, LRP8, LRR1, LRRC34, LRRC45, LRRC8C, LRRCC1, LRRN4, LSM5, LTB4R, LTB4R2, LTBP4, LTV1, LURAP1, LY6E, LY6K, LYAR, LYPD6, MAD2L1, MAD2L2, MAP1A, MAP1B, MAP3K21, MAP6, MAPDA, MASTL, MATN3, MBNL3, MBOAT1, MCAM, MCM10, MCM2, MCM3, MCM4, MCM5, MCM6, MCM7, MCM8, MCMBP, MDK, MECOM, MED30, MELK, MEST, MET, MID1, MIS18A, MIS18BP1, MKI67, MLEC, MLH1, MLKL, MMP1, MMP2, MMS22L, MND1, MNS1, MOB3A, MOB3B, MOCS1, MORN4, MOXD1, MPHOSPH9, MPP1, MPP4, MRM1, MRPL11, MRPL12, MRPL17, MRPL3, MRPS27, MRTO4, MSH2, MSH6, MT2A, MTARC1, MTBP, MTCL2, MTFR2, MTG1, MTHFD1, MTHFD2, MUTYH, MX1, MX2, MXD3, MXRA5, MYBL1, MYBL2, MYCBPAP, MYH15, MYO19, MZT1, NAP1L1, NARS2, NASP, NAT10, NAV1, NCAPD2, NCAPD3, NCAPG, NCAPG2, NCAPH, NCAPH2, NCBP1, NDC1, NDC80, NEIL3, NEK2, NEK6, NELL2, NEMP1, NEMP2, NETO2, NEXN, NFIX, NGF, NGFR, NHLH2, NID1, NIPSNAP2, NKX3-1, NLE1, NME1, NME2, NOC3L, NOL11, NOP14, NOP16, NPM1, NPM3, NPNT, NRG1, NRGN, NRIP3, NRP1, NRP2, NRSN2, NSD2, NSL1, NSMCE4A, NTM, NTSR1, NUCKS1, NUCLEOLIN, NUDT1, NUDT11, NUDT21, NUDT3, NUF2, NUP107, NUP155, NUP37, NUP93, NUSAP1, NXPE3, NXPH4, OAS2, OAS3, OAT, ODC1, ODF2, OIP5, OLFML2A, ORC1, ORC2, ORC6, OXCT1, OXNAD1, P3H1, P3H2, PA2G4, PABIR2, PABPC4, PABPC4L, PADI3, PAGR1, PAICS, PALLD, PAPSS2, PAQR8, PARP1, PARP2, PARPBP, PATZ1, PBK, PCDH7, PCDHAC2, PCK2, PCLAF, PCNA, PCSK9, PDCL3, PDGFC, PDIA3, PDIA4, PDK3, PDPN, PDSS1, PEAR1, PECR, PEG10, PFAS, PFKM, PGAP4, PHF14, PHF19, PHF7, PHGDH, PHLDB1, PHTF1, PIF1, PIK3C2G, PIMREG, PINLYP, PKMYT1, PKN3, PLA2G4A, PLAAT4, PLAC8, PLAGL1, PLCD4, PLEK2, PLEKHO1, PLK1, PLK4, PLLP, PLOD3, PLP2, PLSCR1, PLTP, PM20D2, PMS1, PNPO, POC1A, POGLUT3, POLA1, POLA2, POLD1, POLD3, POLE, POLE2, POLQ, POLR1B, POLR1G, POLR3K, POM121, POM121C, POMGNT1, PON3, POSTN, POU2F2, PPARGC1B, PPAT, PPIH, PPM1M, PPP1R14A, PPP1R1B, PPP1R9B, PRC1, PRCP, PRDM5, PRDM8, PRDX3, PRIM1, PRIM2, PRIMPOL, PRKCA, PRKD3, PRKDC, PROCR, PRPF40B, PRPS1, PRPS2, PRR11, PRSS23, PRSS53, PRTFDC1, PRUNE2, PSAT1, PSIP1, PSMC3IP, PSMG1, PSPH, PSRC1, PTGS1, PTHLH, PTMA, PTPN18, PTPRZ1, PTTG1, PUS7, PXMP2, PYCR3, PYGO1, QDPR, QSOX2, RAB20, RAB28, RAB34, RAC2, RAC3, RACGAP1, RAD18, RAD51, RAD51AP1, RAD54B, RAD54L, RADX, RANBP1, RARA, RASA3, RASIP1, RASL10B, RASL11A, RASL11B, RASSF8, RASSF9, RAVER1, RBBP7, RBL1, RBM14, RBM23, RBMX, RCBTB2, RCC1, RCCD1, RECQL, RECQL4, RELL1, RFC1, RFC2, RFC3, RFC4, RFC5, RFLNA, RFLNB, RFX2, RGMB, RGS14, RGS4, RHNO1, RHOBTB2, RIN1, RIN2, RIPPLY3, RMI1, RMI2, RNASEH2A, RNASEH2B, RPA3, RPL22L1, RPL38, RPL39L, RPS3, RRM1, RRM2, RRP9, RSAD1, RTN4RL1, RUMY2, RUVBL1, RXYLT1, S100A2, S100A3, S1PR3, SAC3D1, SACK1D, SACS, SAMD3, SAMD5, SAMHD1, SAP30, SASS6, SCARB1, SCMH1, SCN4B, SDC1, SDC3, SDF2L1, SECTM1, SELENBP1, SELENOP, SEMA3D, SEMA3F, SERPINF1, SERPINI1, SETMAR, SF3A3, SFXN1, SFXN2, SGCB, SGCE, SGO1, SGO2, SH2B3, SH2D5, SHCBP1, SHMT1, SHMT2, SIMC1, SIVA1, SIX4, SKA1, SKA3, SKP2, SLC10A2, SLC16A7, SLC16A9, SLC19A1, SLC1A3, SLC1A4, SLC1A5, SLC25A32, SLC25A40, SLC25A5, SLC26A2, SLC29A1, SLC2A4RG, SLC35G2, SLC41A1, SLC43A1, SLC43A3, SLC47A1, SLC4A4, SLC4A7, SLC68A1, SLC7A11, SLC7A2, SLC7A5, SLC7A8, SLC8A1, SLCO2A1, SLF1, SLFN13, SMARCD1, SMC1A, SMC2, SMC3, SMC4, SMC6, SMO, SMURF2, SMYD5, SNAI2, SNAPC1, SNCA, SNRNP40, SNRPA, SNRPB, SNRPD1, SNRPF, SNX7, SORD, SORL1, SOX11, SOX12, SP100, SPAG5, SPC24, SPC25, SPDL1, SPINDOC, SPMIP4, SPR, SRGAP3, SRM, SRPX, SRSF1, SRSF2, SRSF7, SSBP4, SSRP1, ST3GAL3, STAR, STARD9, STAT2, STC2, STEAP1, STEAP2, STIL, STING1, STK32B, STMN1, STOML2, SULT1B1, SULT1E1, SUPT16H, SUV39H1, SUV39H2, SV2A, SYNPO, TACC3, TACO1, TADA3, TAF15, TAF1A, TBC1D31, TBCD, TCAF1, TCF7L1, TCOF1, TDP1, TEAD4, TEDC1, TEDC2, TELO2, TENM2, TEX30, TFAP4, TFPI2, TGFB1, TGFBI, TGM2, TH, THBS1, THBS2, THOC6, THSD4, THY1, THYN1, TICRR, TIMELESS, TIPE1, TIPIN, TK1, TLN1, TLR2, TMEM158, TMEM200A, TMEM200B, TMEM201, TMEM204, TMEM237, TMEM97, TMPO, TMT1A, TNS4, TOE1, TOMM40, TONSL, TOP2A, TOPBP1, TOR3A, TP53AIP1, TP53I11, TP63, TPI1, TPM2, TPX2, TRA2B, TRAF5, TRAIP, TRAM2, TRDMT1, TRERF1, TRIM25, TRIM28, TRIM47, TRIM59, TRIP13, TRO, TROAP, TRPC6, TSPAN5, TTC21B, TTF2, TTI1, TTK, TTL, TUBA1B, TUBA1C, TUBB, TWIST2, TWNK, TYMS, UBA7, UBE2C, UBE2S, UBE2T, UBR7, UCHL5, UCN2, UHRF1, UNG, USP1, UTP20, VAV2, VEGFA, VEGFC, VIM, VKORC1, VMA21, VRK1, VSTM2L, WBP11, WDHD1, WDR17, WDR35, WDR4, WDR62, WDR76, WIPF3, WNT5A, WRAP53, XAF1, XRCC2, XRCC3, XRRA1, ZC3HC1, ZFP42, ZGRF1, ZNF22, ZNF280B, ZNF280C, ZNF296, ZNF354C, ZNF367, ZNF395, ZNF483, ZNF488, ZNF492, ZNF496, ZNF519, ZNF724, ZNF732, ZP4, ZWILCH, ZWINT, ZYG11A

Column: 41467_2022_32098_MOESM10_ESM.xlsx-1-hr_TPA_Up-Table_S7_Genes_differentially_expressed_with_1-hour_TPA_treatment
Caption: KL, we observed no further drastic changes in these genes with TPA treatment (Fig. **7**)  Supplementary Data 7
Genes (144): ADAMTS1, ATF3, BBC3, BCL3, BDKRB1, BHLHE40, BIK, BIRC3, BMP2, BTG1, BTG2, C1orf74, C3orf52, CCL20, CDK5R1, CITED2, CLCF1, CLDN1, CLDN4, CSF2, CSF3, CSRNP1, CXCL1, CXCL2, CXCL3, CXCL5, CXCL6, CXCL8, CYP24A1, DLX2, DUSP1, DUSP10, DUSP8, EDN1, EFNA1, EGR1, EGR2, EGR3, ELF3, ESM1, ETS2, FGF5, FOS, FOSB, FZD8, G0S2, GADD45A, GDF15, GDNF, GEM, GKAP1, GPRC5A, GRB7, HBEGF, HCAR2, HCAR3, HES1, HS3ST1, IER3, IL12A, IL1A, IL1B, IL1RN, IL20, IL24, IL33R, IL36G, INHBA, IRF1, IRF6, ITPKC, JUN, JUNB, KBTBD7, KLF3, KLF4, KLF5, KLF6, KLF9, KRTAP2-3, LIF, MAFF, MAP3K8, MMP10, MYCN, NCOA7, NEDD9, NFKBIA, NFKBIZ, NOCT, NR1D1, NR4A1, NR4A2, NR4A3, NUAK2, OVOL1, PARD6B, PDE4B, PIM1, PLAU, PLAUR, PMAIP1, PNRC1, POU3F1, PPP1R15A, PRDM1, PTGS2, RAP2B, RASGEF1B, RASSF9, RCAN1, RGS16, RGS2, RND3, SDC4, SEMA7A, SERPINB10, SERPINB2, SLC16A6, SOCS3, SOX4, SPRR2A, SPRR2D, SPRY2, STYK1, TACSTD2, TBX3, TFPI2, TGIF1, TICAM1, TM4SF1, TMCC3, TMEM106A, TMEM88, TNFAIP3, TNFAIP8, TRIB1, TRIM17, TRPV3, ZC3H12A, ZFP36, ZFP42, ZNF165, ZNF750

Column: 41467_2022_32098_MOESM10_ESM.xlsx-1-hr_TPA_Down-Supplementary_Data7_Genes_differentially_expressed_with_1-hour_TPA_treatment
Caption: KL, we observed no further drastic changes in these genes with TPA treatment (Fig. **7**)  Supplementary Data 7
Genes (19): CFAP184, GVQW3, IER5L, IFRD1, PARS2, S1PR5, SNAI2, WDCP, ZC3H10, ZNF112, ZNF2, ZNF555, ZNF563, ZNF57, ZNF572, ZNF786, ZNF823, ZNF862, ZSCAN20
